Source: Rummagene, which extracts columns of genes from supplementary tables. Genes are given as human symbols even where the study used another organism, and not in the table's order.

Genes (18): BBS9, C12orf57, C2, C3, C4A, C5, C6, C7, C9, CD82, CDK5RAP2, CKLF, CNOT11, NUCLEOLIN, POLR3E, POLR3F, POLR3G, SUPT20H
Column: SJI-89-na.nxml--Patient
Caption: mycobacterial adenitis, skin infections and bilateral pneumonia with an abscess. Atopic manifestations occurred in **1**  Children. A, Lymphocyte subsets in children with true (n = 5) or possible sIgMdef (n = 25). B, Clinical manifestations of the children with true sIgMdef (n = 5)ATrue sIgMdefC1C2C3C4C5Possible sIgMdefC6C7C9C10C13C17C18C20C22C23C26C28C29C31C32C33C34C36C37C38C39C40C41C47C48

Paper: PMC6850338
